Paper: PMC4723061
Gene lists read by software from the paper's tables and supplementary files (Rummagene). Names were converted to human gene symbols, whatever the organism studied; row order is not kept.

Column: pone.0147480.s002.doc-0-Gene
Caption: China using Applied Biosystems 7500 (Life Technologies, USA), and gene-specific primers are listed in **S1 Table**  Primer sequences for qPCR(DOC)  Click here for additional data file
Genes (5): FABP4, LIPE, PNPLA2, FNDC5, UCP1
